Paper: PMC5959890
Gene lists read by software from the paper's tables and supplementary files (Rummagene). Names were converted to human gene symbols, whatever the organism studied; row order is not kept.

Column: 41398_2018_150_MOESM2_ESM.xlsx-Table_S7-Unnamed_2
Caption: loci were identified in the UK Biobank paternal and maternal GWAS meta-analysis (Supplementary Table **1**)  Supplementary Tables
Genes (1516): AADAT, AARD, AASDH, ABCA10, ABCA4, ABCA6, ABHD12, ABLIM3, ABRAXAS1, ACAP2, ACCS, ACOT1, ACOT2, ACOT4, ACOX3, ACP6, ACSF3, ACTR8, ADA, ADAM15, ADAM21, ADAM32, ADAMTS14, ADAMTS18, ADAMTS19, ADAMTS3, ADARB2, ADAT1, ADCK2, ADCY10, ADHFE1, ADI1, ADORA2B, AEBP1, AFG2B, AGA, AGAP4, AGL, AGMAT, AGT, AHRR, AIFM2, AIRIM, AK8, AKAP1, AKAP11, AKAP3, AKAP8, AKR1C1, AKR1C2, AKR1E2, ALAD, ALDH16A1, ALDH1A3, ALDH5A1, ALDH8A1, ALDOB, ALG8, ALKBH3, ALPK3, AMACR, AMDHD1, AMIGO1, AMPD3, AMY2B, AMZ1, ANAPC13, ANKDD1A, ANKRD18A, ANKRD18B, ANKRD27, ANKRD31, ANKRD36, ANKRD36B, ANKRD62, ANKRD65, ANO10, ANXA11, ANXA5, AP4B1, APIP, APOB, APOBEC3G, AQP11, AREL1, ARHGAP11A, ARHGAP25, ARHGAP28, ARL16, ARL17A, ARL17B, ARMC2, ARMH1, ARNT, ARSA, ARSB, ARV1, AS3MT, ASAH2, ASAH2B, ASB5, ASNSD1, ASPDH, ASPN, ASRGL1, ASTE1, ATAD3C, ATF7IP2, ATG10, ATG4C, ATIC, ATP10B, ATP10D, ATP1B3, ATP23, ATP5MC3, ATP6V0E2, ATP6V1C2, ATP6V1E2, ATP7B, ATP8B4, ATP9B, AVEN, B3GALNT2, B3GLCT, B4GALT4, BAALC, BAAT, BAIAP3, BARD1, BATF3, BBS7, BBS9, BCKDHB, BCL2L13, BCO2, BDKRB2, BEND6, BEST1, BHMT, BID, BKGD, BLTP3A, BLVRA, BMP3, BMP4, BMPER, BMS1, BNIP1, BNIP3, BOC, BORCS5, BORCS7, BPHL, BSPRY, BTN2A1, BTN2A2, BTN3A2, BTN3A3, BTNL9, C11orf24, C12orf60, C14orf132, C1D, C1GALT1, C1QTNF1, C1QTNF3, C1QTNF7, C20orf203, C2orf15, C2orf80, C3orf52, C4A, C4orf33, C7orf25, C9orf72, CA12, CA3, CAB39L, CABCOCO1, CABP7, CABYR, CAMLG, CANX, CAPZB, CARD8, CASP7, CASP9, CASQ1, CAT, CAV1, CBLN3, CBR1, CBR3, CBS, CCBE1, CCDC110, CCDC122, CCDC124, CCDC125, CCDC127, CCDC13, CCDC141, CCDC144A, CCDC15, CCDC158, CCDC163, CCDC167, CCDC170, CCDC171, CCDC178, CCDC190, CCDC32, CCDC7, CCDC74A, CCDC77, CCDC8, CCDC82, CCDC88B, CCDC88C, CCDC90B, CCHCR1, CCNO, CCT6B, CCZ1, CCZ1B, CD163L1, CD274, CD36, CD46, CD53, CD55, CD82, CD83, CD8A, CDC7, CDH1, CDHR1, CDKAL1, CDKL1, CDKN2B, CDON, CENPP, CENPQ, CENPV, CEP128, CEP192, CEP44, CEP63, CEP68, CERKL, CFAP206, CFAP210, CFAP263, CFAP299, CFAP43, CFAP57, CFAP61, CFAP69, CFAP74, CFAP97, CFTR, CHAF1A, CHCHD2, CHCHD5, CHEK1, CHIT1, CHPT1, CHRM5, CHST9, CHTOP, CHURC1, CIB2, CIMIP5, CIPC, CKAP2, CKS2, CLBA1, CLGN, CLIC5, CLTCL1, CLUL1, CLXN, CMPK1, CNDP2, CNGB3, CNN2, CNOT9, CNRIP1, COA1, COA6, COCH, COG4, COL24A1, COL28A1, COL5A2, COL6A2, COMMD2, COQ5, COQ9, CORO1C, CORO7, COX10, COX11, CPAP, CPNE1, CPSF1, CPT1C, CPVL, CPXM2, CR1, CRCP, CRIPT, CRKL, CRLF3, CRYBG3, CRYZ, CSDC2, CSGALNACT1, CSRP2, CSTF2T, CSTPP1, CTPS1, CTSB, CTSH, CTSK, CTSO, CUZD1, CWF19L1, CYB561, CYB5A, CYBC1, CYBRD1, CYP4F3, CYP4V2, CYSTM1, CZIB, DARS2, DAW1, DBF4B, DCAF17, DCDC1, DCT, DDO, DDT, DDTL, DDX11, DDX18, DDX51, DDX55, DDX59, DECR2, DENND10, DGCR6, DHFR, DHODH, DHRS1, DHRS11, DHX35, DHX38, DIPK1C, DIS3L, DLST, DMAC2, DMGDH, DNA2, DNAAF4, DNAAF9, DNAH11, DNAH5, DNAH7, DNAJA3, DNAJC15, DNAJC18, DNAJC28, DNMBP, DNTTIP1, DNTTIP2, DPM2, DPP4, DPP7, DPY19L2, DPYSL5, DR1, DRAM2, DRC1, DRC2, DRC8, DRC9, DRGX, DSC1, DSCC1, DUS3L, DYDC2, DYNLT1, DYNLT5, DZIP1L, EARS2, EBPL, ECE2, ECHDC3, ECI2, ECM2, EEF1AKMT2, EEF1AKMT3, EEF2K, EFCAB13, EFCAB5, EFEMP1, EFHB, EGLN1, EIF2AK1, EIF2AK3, EIF2B2, EIF4E, ELAC2, ELP3, EMB, EMP2, ENDOG, ENGASE, ENO3, ENPP1, EPB41L4A, EPCAM, EPDR1, EPHA3, EPHX2, EPPK1, ERAP1, ERAP2, ERCC4, ERCC6, ERICH1, ERO1B, ERV3-1, EXO5, EXOC2, EXOC3, EXOC4, EXOC6, EXOSC6, EXT2, EYA4, F2RL1, F5, FADS1, FAHD1, FAIM, FAM114A2, FAM131C, FAM149A, FAM153A, FAM163A, FAM167A, FAM184A, FAM221A, FAM227A, FAM47E, FAM89A, FANCA, FANCF, FANK1, FARP2, FARS2, FAS, FASTKD4, FBLN7, FBN2, FBXL4, FBXO15, FBXO17, FBXO7, FCRLB, FDXR, FECH, FEZ2, FGL1, FGL2, FIGNL1, FIRRM, FKBP11, FKTN, FLG, FLT3, FLYWCH1, FMO2, FMO5, FMOD, FN3KRP, FOXRED1, FOXRED2, FPGT, FRA10AC1, FREM1, FREM2, FREM3, FRMPD2, FTCD, FTSJ3, FUT1, FZD6, GALM, GALNT6, GAN, GAS2, GATAD2A, GATB, GATC, GBP3, GCFC2, GCLM, GDF9, GDI2, GEMIN7, GFM2, GFRA1, GGH, GGPS1, GHR, GLB1L3, GLCCI1, GLDC, GLIPR1L2, GLP2R, GLT8D2, GLYATL2, GMCL1, GMEB1, GNA15, GNB3, GNPDA2, GNRHR, GORAB, GOSR1, GPC5, GPIHBP1, GPNMB, GPR108, GPR161, GPR179, GPR55, GPR83, GREB1, GREM1, GRM8, GRWD1, GSAP, GSDMD, GSDME, GSTM1, GSTM3, GSTM4, GSTM5, GSTO2, GSTT1, GSTZ1, GTF2A2, GTF2H2, GTF2H2C, GTF2H5, GUCY1A1, GYPE, H1-2, H3-3A, H4C6, H4C8, H6PD, HAGH, HAPLN3, HAS1, HAUS4, HDDC2, HDHD2, HEATR3, HELB, HEMK2, HEY2, HFM1, HHAT, HHATL, HIBADH, HIBCH, HLA-C, HLA-DPA1, HLA-DQA1, HLA-DRB1, HLCS, HMGCLL1, HMGCS1, HNF1A, HNRNPA1L2, HOGA1, HPGD, HPR, HPS4, HPSE, HRNR, HSD17B12, HSD17B13, HSD17B6, HTATIP2, HYAL3, ICAM3, IFIT5, IFITM1, IFNLR1, IFT122, IFT38, IFT46, IFT88, IGFBP2, IGFBP7, IGFL4, IKBIP, IKBKE, IL10RB, IL12RB1, IL15, IL17RC, IL18R1, IL27RA, IL33R, IL7, ILRUN, IMPG2, INA, INPP5B, INPP5E, IPO8, IQCB1, IQCH, IQGAP1, IRF6, ITGA9, ITGAV, ITGB3BP, ITPA, ITPR2, IVD, JAKMIP3, JRK, KANSL1, KBTBD12, KCNE3, KCNJ14, KCNMB4, KCNS1, KCTD15, KCTD21, KDSR, KIF15, KIF17, KIF20B, KIF6, KL, KLB, KLHL1, KLHL24, KLHL41, KLKB1, KLRC2, KLRG1, KNOP1, KNSTRN, KPNA4, KRABD2, KRABD5, KRI1, KRR1, KYAT3, L3HYPDH, LACC1, LACTB2, LAMTOR3, LAMTOR5, LARS2, LAYN, LCA5L, LCN12, LCN15, LDAH, LDLRAP1, LEPROT, LGALS8, LIAS, LIAT1, LINS1, LIPT1, LMF1, LMOD3, LPIN1, LRFN5, LRGUK, LRMDA, LRP2BP, LRPAP1, LRPPRC, LRRC1, LRRC19, LRRC2, LRRC23, LRRC27, LRRC37A, LRRC37A2, LRRC56, LRRC61, LRRIQ3, LRRK2, LSG1, LSMEM1, LURAP1L, LXN, LYPD5, LYRM9, LYSMD4, LYZ, MAEL, MALRD1, MAMDC2, MAP1LC3A, MAPDA, MAPK12, MASTL, MCFD2, MCM4, MDH1B, MEAK7, MED17, MED20, MED24, MERTK, MESD, METTL13, METTL18, METTL21C, METTL24, METTL25, METTL2B, MFF, MFN1, MGAM, MGME1, MGMT, MICA, MIMS1, MIMS2, MKKS, MKRN2, MMP24OS, MMRN1, MORN4, MOV10L1, MPHOSPH10, MPHOSPH6, MPP4, MPPE1, MPZ, MR1, MRE11, MRI1, MROH7, MROH8, MRPL10, MRPL17, MRPL21, MRPL52, MRPL54, MRPS27, MRS2, MRTO4, MSH3, MSH4, MTBP, MTERF4, MTMR7, MTO1, MTPAP, MTRF1L, MTRR, MUC20, MUL1, MUSTN1, MXRA7, MYADML2, MYBPC1, MYCBPAP, MYLK4, MYO19, MYOM2, MYSM1, MZT2A, N4BP2L1, NAAA, NAGPA, NALCN, NAPRT, NARS2, NAXD, NAXE, NBPF1, NBPF3, NCAPG2, NDUFA10, NDUFAF4, NDUFB5, NDUFV3, NEB, NEK1, NFATC2IP, NFKBIB, NHLH2, NICN1, NINL, NIPAL1, NIPSNAP2, NIPSNAP3A, NIT2, NKAIN1, NKAIN4, NLRC3, NLRP2, NMD3, NME1-NME2, NME2, NME9, NMRK1, NOL6, NOM1, NOMO3, NOP10, NOP16, NOP56, NOSTRIN, NOX4, NPAP1, NPHP3, NPHP4, NPY2R, NQO2, NRG4, NRIP2, NSA2, NSUN2, NSUN4, NT5C1A, NT5C3B, NTAQ1, NTN4, NUDT12, NUDT2, NUP42, NUP85, NUP88, NUP93, NUSAP1, NWD1, OBSCN, OCEL1, OGFOD3, OLA1, OLFML2B, OMA1, OPA3, OR2L13, OR2W3, ORMDL1, OSGEP, OSGIN2, OTUD3, OXGR1, OXTR, P2RX4, P3H3, PAAF1, PABPC1L, PACRG, PACRGL, PAH, PANX1, PAPPA2, PAWR, PAXX, PCCB, PCDHA10, PCDHA11, PCDHA12, PCDHA13, PCDHA2, PCDHA4, PCDHA7, PCDHA8, PCDHA9, PCDHB10, PCDHB11, PCDHB2, PCDHB3, PCDHB7, PCDHB8, PCDHB9, PCDHGA6, PCDHGB2, PCNT, PCNX4, PCOLCE2, PDCD5, PDE3A, PDE4C, PDE8B, PDGFRL, PDLIM4, PDSS1, PDZD7, PDZRN4, PEBP4, PELI2, PEPD, PEX3, PEX5, PEX6, PFKL, PGAP6, PGGHG, PGM2, PGPEP1, PHACTR4, PHLDB3, PIBF1, PIGH, PIGN, PIGX, PIGZ, PILRA, PILRB, PINLYP, PIRT, PISD, PITRM1, PIWIL2, PKD1L1, PKD2L1, PKDREJ, PKP1, PLA2G12A, PLA2G4B, PLA2G4C, PLA2G5, PLA2G7, PLAAT1, PLAC9, PLCH1, PLEKHA2, PLEKHA8, PLEKHD1, PLEKHH2, PMS2, PNKP, PNPLA2, PNPLA5, PNPLA7, POC1B, POC5, POFUT3, POGLUT1, POGLUT3, POLE, POLI, POLM, POLR1B, POLR1D, POLR2J3, POLR3H, POMC, POMGNT2, POMZP3, POT1, PPIE, PPIL3, PPIL4, PPM1M, PPP1R21, PPP2R1B, PPP2R3C, PPWD1, PRDM4, PRELID3A, PRIM1, PRIMPOL, PRKCB, PRKD2, PRKG1, PRMT6, PRODH, PROS1, PRPH2, PRPSAP2, PRR4, PRRX1, PRSS23, PSMD13, PSMD5, PSMF1, PSMG1, PTCHD4, PTGER3, PTGR1, PTGR2, PTPN22, PTPRN2, PTPRQ, PUS10, PVALB, PVR, PWP2, PYROXD1, PYROXD2, QPCT, QPRT, QRFPR, QRICH2, QRSL1, QTGAL, RAB27A, RAB37, RAB6A, RAB6C, RAD51AP2, RAD51C, RAD52, RANBP17, RAPGEF6, RARRES1, RBAK, RBL2, RBM44, RCBTB1, RCCD1, RCHY1, RCN1, REEP6, REPIN1, RERG, RETSAT, REXO4, RFC4, RFLNB, RFT1, RFWD3, RGPD3, RGPD8, RGR, RGS14, RHBDL3, RHOV, RHPN2, RIC8A, RLBP1, RMC1, RMDN1, RMDN2, RMI2, RNASEH2B, RNASEL, RNF115, RNF141, RNF149, RNF185, RNF212, ROPN1B, ROR1, ROR2, ROS1, RP9, RPA2, RPGRIP1L, RPL12, RPL9, RPS23, RPS26, RPS28, RPS9, RPSA, RPUSD3, RRM1, RRP12, RRP15, RRP7A, RSAD1, RSU1, RTCA, RTL10, RWDD2B, RWDD3, S100A13, SAAL1, SACK1H, SAMD15, SAMD9L, SAMM50, SAXO2, SAXO6, SCAPER, SCARB2, SCD5, SCIMP, SCLY, SCN11A, SCN9A, SCRG1, SCRN3, SDHAF4, SDHC, SEC14L6, SEC23B, SEC31B, SELL, SEMA5B, SERHL2, SERPINF1, SETD4, SETD9, SETDB2, SFMBT1, SFTPD, SGPP2, SH2B2, SHCBP1, SHF, SHMT1, SHOC1, SHPK, SIAH3, SIGIRR, SIRAL2, SIRT5, SLC12A8, SLC13A3, SLC16A10, SLC17A5, SLC18A2, SLC25A23, SLC25A24, SLC25A26, SLC25A27, SLC25A34, SLC25A37, SLC25A41, SLC26A8, SLC27A2, SLC27A6, SLC2A11, SLC30A10, SLC31A1, SLC35D4, SLC35E2B, SLC35F2, SLC39A4, SLC40A1, SLC44A3, SLC49A3, SLC4A8, SLC51A, SLC67A1, SLC68A1, SLC9A2, SLC9B1, SLC9C2, SLC9D1, SLCO4C1, SLCO5A1, SLF1, SMAD9, SMC2, SMCR8, SMIM19, SMIM8, SMN2, SMOC2, SNAP29, SNAPC5, SNF8, SNORC, SNRNP25, SNRPC, SNTG2, SNUPN, SNX16, SNX19, SNX31, SNX32, SOSTDC1, SPATA1, SPATA20, SPATA33, SPATA6L, SPATA7, SPATC1L, SPECC1, SPEF2, SPIDR, SPIRE2, SPON2, SPPL2A, SPPL3, SPSB2, SPTLC1, SPX, SRA1, SRD5A3, SRGAP2C, SRR, SRSF12, SRSF9, SSU72, ST3GAL1, ST6GAL2, ST7L, STAP2, STEAP1, STK31, STK39, STMN4, STON1, STPG2, STRC, STXBP4, STXBP6, STYXL1, SULT1C4, SUPT3H, SURF1, SUSD1, SUSD4, SUSD5, SV2C, SVBP, SYNDIG1L, SYNJ2, SYT10, TAF1B, TAF1C, TAMM41, TAP2, TAPBPL, TAS2R19, TAS2R5, TBC1D2, TBC1D4, TBC1D7, TBC1D8, TC2N, TCEA3, TCFL5, TCTN2, TDO2, TDRD5, TDRD9, TEAD2, TELO2, TESC, TESPA1, TEX26, TEX29, TFB1M, THBS2, THEM4, THG1L, THNSL2, THOC3, THUMPD3, TIFA, TIGD1, TIGD4, TIGD6, TIMM13, TIMM22, TIMP4, TINCR, TIPIN, TLCD3A, TMBIM4, TMCC2, TMEM165, TMEM215, TMEM220, TMEM230, TMEM26, TMEM260, TMEM50A, TMEM80, TMEM87B, TMPRSS11A, TMPRSS11D, TMPRSS5, TNFAIP6, TNFRSF11A, TNFSF18, TNKS2, TNNI3K, TOGARAM2, TOMM22, TOP1MT, TP53I3, TPGS2, TPH1, TPM2, TRABD2A, TRAF1, TRAPPC4, TRDN, TREX1, TRIB3, TRIM13, TRIM35, TRIM44, TRIM47, TRIM58, TRIM65, TRIM69, TRIT1, TRMT61B, TRPM3, TRPV2, TSFM, TSGA10, TSPAN11, TSPAN17, TSPAN18, TSPAN2, TTC12, TTC14, TTC21A, TTC23, TTC27, TTC3, TTC32, TTC6, TTF1, TTF2, TTLL6, TTN, TUBA1C, TUBG2, TULP4, TXNDC11, TXNRD2, TYRP1, TYW1, TYW1B, U2AF1L4, UBE2Q2, UBXN11, UBXN6, UCHL3, UFSP2, UIMC1, ULK4, UNC13C, UQCC6, UROS, USP22, USP36, USP40, USP44, USP45, USP53, UST, UTP18, UTP25, UVSSA, VAMP1, VAPB, VILL, VIPR2, VMA12, VN1R1, VPS11, VPS28, VPS37A, VRK1, VSTM5, VSX1, VWA5B2, VWA7, VWA8, VWDE, WARS2, WBP1L, WBP2NL, WDHD1, WDR18, WDR20, WDR25, WDR41, WDR5B, WDR6, WDR97, WDSUB1, WFDC1, WFIKKN1, WNT10B, WNT2, WNT2B, XAB2, XKR9, XRCC1, XRCC2, XRRA1, YBEY, YEATS4, YPEL1, YTHDC2, YY1AP1, ZBBX, ZBED11, ZBTB26, ZC2HC1C, ZCCHC7, ZCWPW1, ZCWPW2, ZDHHC6, ZFAND4, ZFP1, ZFP37, ZFP69, ZFP82, ZFR2, ZGRF1, ZIC4, ZKSCAN3, ZKSCAN7, ZMYND12, ZNF100, ZNF107, ZNF117, ZNF124, ZNF132, ZNF134, ZNF14, ZNF141, ZNF155, ZNF160, ZNF165, ZNF169, ZNF181, ZNF208, ZNF212, ZNF229, ZNF253, ZNF257, ZNF266, ZNF268, ZNF273, ZNF284, ZNF286A, ZNF302, ZNF320, ZNF334, ZNF33B, ZNF34, ZNF404, ZNF407, ZNF415, ZNF418, ZNF419, ZNF429, ZNF470, ZNF480, ZNF484, ZNF492, ZNF501, ZNF502, ZNF514, ZNF519, ZNF534, ZNF559, ZNF577, ZNF586, ZNF600, ZNF610, ZNF611, ZNF615, ZNF626, ZNF649, ZNF669, ZNF670, ZNF677, ZNF681, ZNF714, ZNF718, ZNF726, ZNF728, ZNF730, ZNF732, ZNF737, ZNF738, ZNF75A, ZNF77, ZNF772, ZNF786, ZNF79, ZNF800, ZNF805, ZNF816, ZNF91, ZNF93, ZNF98, ZNG1A, ZNG1B, ZSCAN21, ZSCAN23, ZSCAN29, ZSCAN31, ZSCAN9, ZSWIM7, ZWINT
